Paper: PMC7283506
Gene lists read by software from the paper's tables and supplementary files (Rummagene). Names were converted to human gene symbols, whatever the organism studied; row order is not kept.

Column: Data_Sheet_1.docx-1-Gene
Caption: immunofluorescence, and the mRNA expression of ALB, ATT, TTR, TAT, AFP, CD133, EpCAM, IL-8, CD**2**  The primers for qPCR  Click here for additional data file
Genes (13): MAP1LC3A, EPCAM, ABCG2, ALB, EGFR, CYP2D6, PROM1, MAP1LC3B, TAT, CYP3A4, CD24, TTR, SERPINA1

Column: fonc-10-00878.nxml--Upregulated_DEGs
Caption: and differentiation. These hub genes led to differences between the 3DP-HepG2 and 2D-HepG2 models (**Table 1**)  Hub genes of differentially expressed genes in the 3D-printed model compared with the 2D modelHub geneNOTUMNOTCH1MATN3MFGE8CSF1LAMB1LGALS1
Genes (7): ALB, VTN, GC, SERPINC1, PLG, APOC3, APOA4

Column: fonc-10-00878.nxml--Unnamed_2
Genes (7): LGALS1, CSF1, MFGE8, MATN3, NOTCH1, NOTUM, LAMB1
